Source: Rummagene, which extracts columns of genes from supplementary tables. Genes are given as human symbols even where the study used another organism, and not in the table's order.

Genes (10): BCL2, CADM1, CDK3, GLI1, IGF2BP1, STRA6, TNNT1, TRIM25, TUSC3, ZEB1
Column: fonc-11-743701.nxml--Expression
Caption: As shown in **Table 1**  miR-873-5p dysregulation and its target genes in cancerUpregulation—TRIM25TSLC1DownregulationGLI1CDK3ZEB1DCST1-AS1Bcl-2IGF2BP1TRAF5/TAB1ELK1/STRN4TNNT1TUSC3STRA6

Genes (15): BHLHE41, CD274, CDK3, CXCL16, GLI1, HDGF, HOXA9, JMJD8, KRAS, NDFIP1, PLEK2, SEC11A, SRCIN1, ULBP2, ZIC2
Column: fonc-11-743701.nxml--Target_gene
Caption: As shown in **Table 1**  miR-873-5p dysregulation and its target genes in cancerUpregulation—TRIM25TSLC1DownregulationGLI1CDK3ZEB1DCST1-AS1Bcl-2IGF2BP1TRAF5/TAB1ELK1/STRN4TNNT1TUSC3STRA6

Paper: PMC8523946
